Paper: PMC11914649
Gene lists read by software from the paper's tables and supplementary files (Rummagene). Names were converted to human gene symbols, whatever the organism studied; row order is not kept.

Column: 41467_2025_57911_MOESM3_ESM.xlsx-RAP1_targets-CDC19
Genes (5): ENO1, XBP1, PGK1, LRRN2, ENO2
